Gene lists read by software from the paper's tables and supplementary files (Rummagene). Names were converted to human gene symbols, whatever the organism studied; row order is not kept.

Genes (5): NF1, RET, SDHB, SDHD, VHL
Column: v1.xml-Table_1-Genetic_background

Paper: PMC3018803
